Paper: PMC6446279
Source: Rummagene, which extracts columns of genes from supplementary tables. Genes are given as human symbols even where the study used another organism, and not in the table's order.

Column: 12885_2019_5527_MOESM4_ESM.docx-0-mRNA; 12885_2019_5527_MOESM3_ESM.docx-0-Antibody
Caption: and NCBI reference sequence database (RefSeq) (Additional file 3: Table S3 and Additional file **4**)  Table S4. Exon count of mRNA (DOCX 26 kb)
Genes (6): ALK, CCDC6, EML4, KIF5B, RET, ROS1

Column: 12885_2019_5527_MOESM7_ESM.docx-0-Driver_gene_mutation
Caption: at the C-terminus in lung cancer cells with or without ALK fusion, we used 3**7**  Table S5. IC50s of ALK-TKIs and erlotinib (DOCX 28 kb)
Genes (6): BRAF, EGFR, ERBB2, KRAS, MET, NDP
